Paper: PMC10977574
Gene lists read by software from the paper's tables and supplementary files (Rummagene). Names were converted to human gene symbols, whatever the organism studied; row order is not kept.

Column: medi-103-e37674.nxml-Table_1-Proteins
Genes (6): AKT1 EGFR GAPDH IL6 TNF TP53
